Paper: PMC12500850
Gene lists read by software from the paper's tables and supplementary files (Rummagene). Names were converted to human gene symbols, whatever the organism studied; row order is not kept.

Column: 41598_2025_Article_18824.nxml-Table_1-Gene_Name
Genes (5): ATP5F1A, ATP5F1B, GAPDH, SDHB, SDHD
